Paper: PMC7959530 (part 1 of 6)
Gene lists read by software from the paper's tables and supplementary files (Rummagene). Names were converted to human gene symbols, whatever the organism studied; row order is not kept.

Column: pnas.2009206117.sd01.xlsx-Proteins_R1-Gene_Symbol
Genes (1515): AAAS, AARS2, AATF, ABCB1, ABCB7, ABCC1, ABCC4, ABCC5, ABCD3, ABCG2, ABHD10, ABHD12, ACACA, ACAD9, ACADM, ACADSB, ACAT1, ACIN1, ACO1, ACO2, ACOT2, ACSF2, ACSL3, ACTB, ACTC1, ACTN1, ACTN4, ACTR3, ACVR1, ACVR1B, ACVR2A, ACVR2B, ADAM10, ADAM11, ADAM15, ADAM17, ADAM22, ADAM23, ADAM9, ADAMTS1, ADAR, ADCY3, ADCY9, ADIPOR1, ADO, AGK, AGPAT1, AHCY, AHCYL1, AIFM1, AK2, AKAP8, AKAP8L, ALB, ALCAM, ALDH18A1, ALDH1B1, ALDH1L2, ALDH2, ALDH3A2, ALDH5A1, ALDH8A1, ALDOA, ALG10, ALPL, ALYREF, AMBP, AMIGO2, AMOT, ANAPC7, ANK3, ANKH, ANKRD18A, ANO6, ANO8, ANP32A, ANP32E, ANTXR1, ANTXR2, ANXA2, ANXA6, AP2A1, AP2A2, AP2B1, AP2M1, AP3B1, APH1A, API5, APLP2, APMAP, APOA1, APOE, APOO, APP, ARF3, ARGLU1, ARHGAP23, ARHGEF39, ARID2, ARL1, ARL6IP1, ARL6IP5, ASIC1, ASNS, ATAD1, ATAD3A, ATAD3B, ATIC, ATL3, ATP11C, ATP1A1, ATP1B1, ATP1B2, ATP1B3, ATP2A2, ATP2B1, ATP2B4, ATP5F1A, ATP5F1B, ATP5F1C, ATP5F1E, ATP5IF1, ATP5MC2, ATP5ME, ATP5MF, ATP5MG, ATP5MJ, ATP5MK, ATP5PB, ATP5PD, ATP5PO, ATP6AP1, ATP6V0A1, ATP6V1B2, ATRN, B2M, BANF1, BAZ1B, BCAM, BCAP31, BCL2L12, BCLAF1, BGN, BLTP2, BMPR1A, BMPR2, BMS1, BMX, BOP1, BPNT2, BRIX1, BSG, BTD, BTN2A1, BTN3A2, BZW1, BZW2, C12orf43, C1QBP, C1orf159, C1orf35, C3orf52, CA12, CACHD1, CACNA2D1, CACNA2D2, CACTIN, CADM1, CADM4, CALR, CALU, CAND1, CANX, CAPN2, CAPNS1, CAPZB, CASP6, CAT, CBX5, CCDC47, CCN1, CCT2, CCT3, CCT4, CCT5, CCT6A, CCT7, CCT8, CD109, CD151, CD276, CD40, CD44, CD46, CD47, CD55, CD58, CD59, CD63, CD81, CD82, CD9, CD99, CD99L2, CDC42, CDC50A, CDH1, CDH2, CDIPT, CDK12, CDK13, CDON, CELSR1, CELSR2, CEMIP2, CEPT1, CHCHD3, CHD1, CHD4, CHERP, CHTOP, CIRBP, CISD1, CISD2, CIT, CKAP4, CKAP5, CKB, CLDN12, CLDND1, CLEC11A, CLK3, CLTC, CMTM3, CMTM6, CMTM7, CNIH4, CNNM3, CNNM4, CNPY1, CNTFR, CNTN1, CNTNAP2, COL18A1, COLEC12, COMT, COPA, COX11, COX15, COX4I1, COX5A, COX6C, COX7C, COXFA4, CPB2, CPD, CPM, CPNE3, CPOX, CPSF2, CPSF6, CPSF7, CPT2, CRB1, CS, CSE1L, CSF1, CSNK2A1, CSNK2A2, CSNK2B, CSPG5, CTNNA1, CTNNB1, CTNND1, CTPS1, CTR9, CTSD, CWC22, CXADR, CYB561, CYB5B, CYB5D2, CYB5R1, CYB5R3, CYBRD1, CYC1, CYCS, CYP51A1, CYP7B1, DAG1, DAP3, DARS2, DAZAP1, DBN1, DCBLD1, DCBLD2, DCD, DCXR, DDOST, DDRGK1, DDX1, DDX10, DDX17, DDX18, DDX21, DDX23, DDX24, DDX27, DDX39A, DDX39B, DDX3X, DDX46, DDX5, DDX50, DDX54, DEK, DGCR2, DHCR24, DHCR7, DHRS7, DHX15, DHX16, DHX30, DHX9, DIABLO, DISP1, DKC1, DLAT, DLD, DMBT1, DNAJA1, DNAJA2, DNAJA3, DNAJC11, DNASE1L1, DOLPP1, DPM1, DPM3, DPP4, DSC2, DSC3, DSG1, DSG2, DSP, DYNLL1, EBNA1BP2, ECE1, ECH1, ECHS1, ECI1, ECI2, EDIL3, EDNRA, EEF1A1, EEF1G, EEF2, EFCAB7, EFEMP1, EFNA2, EFNA3, EFNA5, EFNB1, EFNB2, EFNB3, EFTUD2, EGFL7, EGFLAM, EGFR, EIF2S3, EIF3A, EIF3CL, EIF3D, EIF3E, EIF3F, EIF3K, EIF4A1, EIF4A3, EIF4G1, EIF5A, EIF5B, EIF6, ELAC2, ELAPOR2, ELAVL1, EMB, EMD, ENO1, ENPP1, EPB41, EPB41L2, EPB41L3, EPHA2, EPHA3, EPHA4, EPHA5, EPHA7, EPHB1, EPHB2, EPHB3, EPHB4, ERBB2, ERH, ERLIN2, ERP29, ERP44, ESYT1, ETFA, ETFB, EXOSC8, EXT1, EXT2, F11R, F2, F2R, F5, FADS1, FADS2, FAF2, FAM168A, FAM171A1, FAM171A2, FAT1, FAU, FBL, FBLN1, FCF1, FCGRT, FGFR1, FGFR2, FH, FHL1, FKBP10, FKBP8, FLNB, FLOT1, FLRT3, FLT4, FLVCR1, FOLR1, FOXJ2, FREM2, FTSJ3, FUBP3, FUS, FXR1, FXYD6, FYN, FZD1, FZD2, FZD3, FZD6, FZD7, GALNT1, GALNT2, GANAB, GAPDH, GAR1, GAS1, GDI2, GEMIN4, GFM1, GFRA1, GGH, GGT1, GGT7, GHITM, GJA1, GLA, GLDC, GLG1, GLS, GLUD1, GNA11, GNAI1, GNAI3, GNAS, GNB1, GNB2, GNL3, GOLIM4, GOLM1, GOLM2, GOT2, GPC1, GPC2, GPC3, GPC4, GPC6, GPM6B, GPR50, GRHPR, GRID1, GRSF1, GRWD1, GSR, GSTM3, GTF2I, GTF3C4, GTPBP3, GTPBP4, H1-0, H1-2, H1-3, H1-4, H2AC20, H2AX, H2AZ1, H2BC11, H2BC18, HABP2, HACL2, HADH, HADHA, HADHB, HBD, HCCS, HDAC1, HDAC2, HEATR1, HEXA, HIBADH, HIBCH, HIGD1A, HLA-A, HLA-B, HLA-C, HLA-DRB1, HM13, HMGA1, HMGCL, HMGN2, HMOX2, HNRNPA0, HNRNPA1, HNRNPA2B1, HNRNPA3, HNRNPAB, HNRNPC, HNRNPD, HNRNPF, HNRNPH1, HNRNPH2, HNRNPH3, HNRNPK, HNRNPL, HNRNPM, HNRNPR, HNRNPU, HNRNPUL1, HNRNPUL2, HOXD13, HOXD9, HP1BP3, HRNR, HS2ST1, HS6ST2, HSD17B10, HSD17B11, HSD17B12, HSD17B4, HSDL2, HSP90AA1, HSP90AB1, HSP90B1, HSPA5, HSPA8, HSPA9, HSPD1, HSPE1, HSPG2, HTR2A, HYAL2, HYOU1, IARS2, IBA57, ICMT, IDH2, IDH3A, IFITM3, IFNAR1, IFNAR2, IFNGR1, IGF1R, IGF2BP2, IGF2R, IGSF1, IGSF3, IGSF8, IL10RB, IL13RA1, IL13RA2, IL17RA, IL18R1, IL1RAP, IL6ST, ILF2, ILF3, IMMT, IMPDH2, INSR, IPO4, IPO5, IPO7, IPO9, IRS4, ISOC2, ITFG1, ITGA1, ITGA2, ITGA3, ITGA4, ITGA5, ITGA6, ITGA7, ITGA8, ITGAV, ITGB1, ITGB5, ITIH2, ITIH3, ITM2B, ITM2C, JAK1, JAM2, JAM3, JUP, KAT7, KCNMB3, KDELR1, KDELR2, KHDRBS1, KHSRP, KIAA0319L, KIAA1549, KIAA2013, KLRG2, KNG1, KPNA1, KPNA2, KPNA4, KPNA6, KPNB1, KPRP, KRI1, KRT1, KRT10, KRT14, KRT16, KRT17, KRT19, KRT2, KRT5, KRT6A, KRT6B, KRT9, KTN1, LAMA1, LAMA4, LAMA5, LAMB1, LAMC1, LAMP2, LAP3, LARS2, LAS1L, LAYN, LBR, LDHA, LDHB, LDLR, LETM1, LGALS3, LGMN, LGR4, LHFPL2, LIAS, LMAN1, LMAN2, LMF2, LMNA, LMNB1, LMNB2, LNPEP, LRFN1, LRFN3, LRIG1, LRIG3, LRP1, LRP6, LRP8, LRPAP1, LRPPRC, LRRC1, LRRC4B, LRRC59, LRRC8A, LRRC8D, LSAMP, LSM7, LSR, LTBR, LUC7L2, LUC7L3, LUM, LYAR, LYN, LYPD1, LYZ, M6PR, MACROH2A1, MACROH2A2, MAK, MAN1A1, MARCHF4, MARVELD1, MARVELD2, MARVELD3, MATR3, MAZ, MCAM, MCCC1, MCCC2, MCM5, MCTS1, MDC1, MDH2, MDK, MDN1, MEGF9, MERTK, MET, METAP1, METAP1D, MFAP1, MFAP3, MFAP3L, MGST1, MGST3, MICA, MICOS13, MIPEP, MIS18A, MKI67, MLEC, MME, MMP15, MMP16, MMP25, MND1, MOGS, MOXD1, MPEG1, MPHOSPH10, MPP2, MPZL1, MRC2, MRPL1, MRPL10, MRPL12, MRPL28, MRPL3, MRPL35, MRPL43, MRPS27, MRPS30, MRTO4, MSH2, MSMO1, MT-ATP6, MT-CO1, MT-CO2, MT-ND5, MTARC1, MTCH1, MTCH2, MTDH, MTHFD1L, MTOR, MTPAP, MTX2, MXRA7, MXRA8, MYADM, MYBBP1A, MYH9, MYL6, MYO1B, MYO1C, MYO1D, NAALAD2, NAP1L1, NAP1L4, NAT10, NCAM1, NCAM2, NCBP1, NCOA5, NCR3LG1, NCSTN, NDNF, NDUFB11, NDUFB6, NDUFS1, NDUFS2, NDUFS7, NDUFV1, NEB, NEDD4L, NENF, NEO1, NGFR, NHP2, NID1, NKAP, NKRF, NLGN1, NLGN2, NOC2L, NOC4L, NOL8, NOL9, NOLC1, NONO, NOP14, NOP16, NOP2, NOP56, NOP58, NOTCH1, NOTCH2, NOTCH3, NPM1, NPM3, NPTN, NRAS, NRCAM, NRP1, NRP2, NRXN1, NRXN3, NSA2, NSDHL, NT5DC2, NTN1, NTPCR, NUCLEOLIN, NUDT21, NUMA1, NUP107, NUP133, NUP155, NUP160, NUP205, NUP214, NUP50, NUP62, NUP85, NUP98, NVL, OAT, OCIAD1, OCLN, OGFOD3, OGT, OR2T1, ORC3, OSBPL8, OSBPL9, OSTC, OXCT1, P2RY1, P4HB, PABPC4, PACC1, PAICS, PANX1, PARK7, PARP1, PC, PCBP1, PCBP2, PCBP4, PCCA, PCDH10, PCDH7, PCDH9, PCDHGC3, PCMT1, PCNA, PDCD6IP, PDHA1, PDHB, PDIA3, PDIA4, PDIA6, PEF1, PELP1, PERP, PES1, PFN1, PGAM5, PGD, PGRMC1, PGRMC2, PHB1, PHB2, PHF5A, PHF6, PHGDH, PHIP, PI4KA, PIGS, PIGU, PIK3CD, PITRM1, PIWIL2, PKM, PKP2, PLAUR, PLD3, PLEC, PLEKHA5, PLLP, PLOD1, PLS3, PLXDC2, PLXNA1, PLXNA2, PLXNB2, PLXND1, PMPCA, PMPCB, PODXL, PODXL2, POLR2A, POLRMT, POP1, POPDC1, POR, PPA2, PPIA, PPIB, PPIF, PPIG, PPP1CA, PPP2R1B, PRAF2, PRDX1, PRDX3, PRDX4, PRDX5, PRKAG1, PRKAR2A, PRKCSH, PRKDC, PRNP, PROCR, PROZ, PRP4K, PRPF19, PRPF38A, PRPF38B, PRPF40A, PRPF6, PRPF8, PRRT4, PRSS1, PRTG, PSAP, PSEN1, PSENEN, PSIP1, PSMB7, PSMD12, PSMD14, PSMD2, PTBP1, PTCD3, PTGES3, PTGFRN, PTGIS, PTK7, PTPN1, PTPRD, PTPRF, PTPRG, PTPRK, PTPRS, PTPRU, PTRH2, PUF60, PVR, PXDN, PYCR2, QRSL1, QSOX2, RAB10, RAB11B, RAB11FIP3, RAB13, RAB14, RAB1A, RAB1B, RAB2A, RAB35, RAB5C, RAB7A, RAC1, RALY, RAN, RANBP2, RANGAP1, RAP1A, RAP2A, RARS1, RAVER1, RBBP6, RBBP7, RBM19, RBM25, RBM3, RBM39, RBM4, RBMX, RCC1, RCC2, RCN1, RDH11, RECK, REDIC1, REEP5, RER1, RFC1, RFC2, RFC5, RGMB, RGPD8, RHBDD2, RHOA, RHOT2, RNF150, RNPS1, ROBO1, ROR1, ROR2, RPF2, RPGRIP1L, RPL10, RPL10A, RPL11, RPL12, RPL13, RPL13A, RPL14, RPL15, RPL18, RPL18A, RPL19, RPL21, RPL22, RPL23, RPL23A, RPL24, RPL26, RPL27, RPL27A, RPL28, RPL29, RPL3, RPL30, RPL31, RPL32, RPL34, RPL35, RPL35A, RPL36, RPL36A, RPL37, RPL37A, RPL38, RPL4, RPL5, RPL6, RPL7, RPL7A, RPL7L1, RPL8, RPL9, RPLP0, RPLP1, RPLP2, RPN1, RPN2, RPS10, RPS11, RPS12, RPS13, RPS14, RPS15, RPS15A, RPS16, RPS18, RPS19, RPS2, RPS20, RPS21, RPS23, RPS24, RPS25, RPS27, RPS27A, RPS28, RPS3, RPS3A, RPS4X, RPS5, RPS6, RPS7, RPS8, RPS9, RPSA, RRP1, RRP12, RRP15, RRP9, RRS1, RSL1D1, RSPRY1, RSRC2, RTN3, RTN4, RTN4R, RTN4RL2, RUVBL1, RUVBL2, RYR2, RYR3, S100A4, SAFB, SAP18, SATB2, SCAF1, SCAMP2, SCAMP3, SCAMP4, SCARB1, SCARF2, SCD, SCP2, SCRIB, SDAD1, SDC2, SDCBP, SDHA, SDHB, SDHC, SDK1, SDK2, SEC13, SEC22B, SEC61A1, SEC61A2, SEC61B, SEC63, SEMA4B, SEMA4C, SEMA4D, SEMA6A, SERINC1, SERINC3, SERINC5, SERPINA5, SERPINB12, SERPINC1, SERPINH1, SET, SEZ6L2, SF1, SF3A1, SF3A2, SF3A3, SF3B1, SF3B2, SF3B3, SF3B4, SFPQ, SFT2D2, SFXN1, SGCE, SHISA2, SHMT2, SIRPA, SKIC8, SKP1, SLC12A2, SLC12A6, SLC12A7, SLC16A1, SLC16A10, SLC16A2, SLC17A2, SLC19A1, SLC19A2, SLC19A3, SLC1A3, SLC1A4, SLC1A5, SLC20A1, SLC20A2, SLC22A5, SLC23A2, SLC25A1, SLC25A11, SLC25A13, SLC25A15, SLC25A22, SLC25A3, SLC25A4, SLC25A5, SLC25A6, SLC26A2, SLC26A6, SLC29A1, SLC2A1, SLC30A1, SLC31A1, SLC35F1, SLC35F2, SLC35G1, SLC37A4, SLC38A1, SLC38A2, SLC38A3, SLC39A10, SLC39A14, SLC39A6, SLC39A7, SLC3A2, SLC43A1, SLC43A2, SLC44A1, SLC44A2, SLC46A1, SLC4A11, SLC4A2, SLC4A4, SLC4A7, SLC52A2, SLC5A3, SLC5A6, SLC6A11, SLC6A15, SLC6A8, SLC6A9, SLC7A1, SLC7A11, SLC7A2, SLC7A3, SLC7A5, SLC7A6, SLC8A1, SLIT2, SLITRK3, SLITRK5, SLK, SMARCA5, SMARCC1, SMC1A, SMPDL3B, SMS, SMU1, SND1, SNRNP200, SNRNP27, SNRNP40, SNRNP70, SNRPA, SNRPA1, SNRPB, SNRPC, SNRPD1, SNRPD2, SNRPD3, SOAT1, SON, SORT1, SPARCL1, SPCS1, SPCS2, SPEN, SPP2, SPTAN1, SPTBN1, SPTLC1, SQSTM1, SREK1, SREK1IP1, SRP14, SRP68, SRP72, SRPRB, SRRM1, SRRM2, SRRT, SRSF1, SRSF11, SRSF3, SRSF4, SRSF5, SRSF6, SRSF7, SRSF8, SRSF9, SSBP1, SSR1, SSR3, SSR4, SSRP1, SSTR2, STAG2, STEAP1, STEAP2, STEAP3, STOML2, STT3A, STT3B, STX12, STXBP3, SUB1, SUCLG1, SUGP2, SULF2, SUPT16H, SURF4, SUSD5, SV2A, SYNCRIP, SYNGR2, SYP, SYPL1, TAF15, TAGLN2, TARDBP, TARS2, TASOR, TBL3, TBP, TCOF1, TCP1, TECR, TELO2, TENM3, TEX10, TEX264, TFAM, TFRC, TG, TGFBR1, TGFBR3, THAP9, THBD, THBS1, THOC2, THOC3, THOC6, THRAP3, TIA1, TIAL1, TIMM44, TIMM50, TIMP3, TM2D1, TM2D3, TM9SF2, TM9SF3, TM9SF4, TMCO1, TMED10, TMED2, TMED4, TMED9, TMEM106B, TMEM109, TMEM132E, TMEM14C, TMEM161A, TMEM209, TMEM231, TMEM33, TMEM45A, TMEM47, TMEM67, TMOD2, TMPO, TMX1, TNFRSF10B, TNFRSF10D, TNFRSF1A, TNFSF9, TNIK, TNPO1, TOMM20, TOMM22, TOMM40, TOMM7, TOP1, TOP2A, TOP2B, TP53, TPBG, TPI1, TPM2, TPM3, TPR, TRA2A, TRA2B, TRABD, TRAP1, TRIM28, TRIP12, TRMT10C, TSFM, TSLIG3B, TSPAN14, TSPAN15, TSPAN3, TSPAN33, TSPAN6, TSPO, TTC14, TTC21B, TTC3, TTC38, TTC8, TTYH2, TTYH3, TUBA1A, TUBA4A, TUBB, TUBB1, TUBB4B, TUFM, TXNDC12, TXNDC5, U2AF2, U2SURP, UBA1, UBE2I, UBQLN4, UBTF, UHRF2, ULBP2, ULBP3, UNC5B, UNC5C, UQCRC1, UQCRC2, UQCRQ, URB1, URB2, USP14, USP39, UTP15, UTP18, UTP20, UTP25, VAPA, VAPB, VASN, VCAN, VCP, VDAC1, VDAC2, VDAC3, VIM, VKORC1, VLDLR, VMP1, VTN, WBP11, WDR12, WDR3, WDR36, WDR43, WDR6, WDR75, WFS1, WLS, WNT5A, XAB2, XPO1, XPR1, XRCC1, XRCC5, XRCC6, XRN2, YBX1, YES1, YIPF5, YTHDC1, YWHAE, YWHAG, ZC3H18, ZC3HAV1, ZC3HC1, ZCCHC17, ZDHHC18, ZDHHC20, ZDHHC5, ZFR, ZMPSTE24, ZMYM3, ZMYM4, ZMYND8, ZNF326

Column: pnas.2009206117.sd01.xlsx-Proteins_R2-Gene_Symbol
Genes (1363): A2M, AAAS, AARS2, ABCB1, ABCC1, ABCC4, ABCD3, ABCF1, ABHD10, ACACA, ACAD9, ACADM, ACADSB, ACADVL, ACAT1, ACIN1, ACO2, ACSL3, ACTB, ACTC1, ACTN1, ACTN4, ACTR3, ACVR1, ACVR1B, ACVR2A, ACVR2B, ADAM10, ADAM15, ADAM17, ADAM21, ADAM22, ADAM9, ADAR, ADARB2, ADIPOR1, ADO, AGK, AGPAT1, AGPS, AHNAK, AIFM1, AIP, AK2, AKAP8, AKAP8L, ALB, ALCAM, ALDH18A1, ALDH2, ALDH9A1, ALDOA, ALPL, ALYREF, AMIGO2, AMOT, ANKH, ANKRD18A, ANO6, ANP32B, ANTXR1, ANTXR2, ANXA1, ANXA2, ANXA6, AP1B1, AP2A1, AP2B1, AP3B1, APH1A, API5, APLP2, APOA1, APP, ARGLU1, ARHGAP23, ARHGEF39, ARL15, ARL6IP5, ARVCF, ASIC1, ASNS, ATAD1, ATAD3A, ATAD3B, ATL2, ATP11C, ATP1A1, ATP1B1, ATP1B2, ATP1B3, ATP2A2, ATP2B1, ATP2B4, ATP5F1A, ATP5F1B, ATP5F1C, ATP5IF1, ATP5MC2, ATP5ME, ATP5MF, ATP5PB, ATP5PD, ATP5PO, ATP6AP1, ATP6V0A1, ATP6V1A, ATRN, AZGP1, B2M, BANF1, BAZ1A, BAZ1B, BAZ2A, BCAM, BCAP31, BCL2L12, BCLAF1, BGN, BLTP2, BMPR1A, BMPR2, BOP1, BRD9, BRIX1, BSG, BST2, BTN2A1, BTN3A2, BUB3, C1QBP, C1orf159, C1orf35, C3orf52, C5orf15, CA12, CACHD1, CACNA1S, CACNA2D1, CACNA2D2, CADM1, CADM4, CALML5, CALR, CALU, CAMLG, CAND1, CANX, CAPN1, CAPN2, CAPNS1, CAPRIN1, CAPZB, CASP14, CAT, CBX5, CCN1, CCNL1, CCNYL1, CCT2, CCT4, CCT5, CCT6A, CCT7, CCT8, CD109, CD14, CD151, CD276, CD40, CD44, CD46, CD47, CD55, CD58, CD59, CD63, CD81, CD82, CD9, CD99, CD99L2, CDC42, CDC50A, CDC5L, CDH1, CDH13, CDH2, CDIPT, CDON, CEBPZ, CELSR2, CEMIP2, CEPT1, CHCHD3, CHD3, CHERP, CIRBP, CKAP4, CKAP5, CKB, CLCC1, CLDN1, CLDN12, CLDND1, CLEC11A, CLTC, CMTM3, CMTM6, CMTM7, CNIH4, CNNM3, CNNM4, CNOT3, CNPY2, CNTFR, CNTLN, CNTN1, CNTNAP2, COL18A1, COL5A1, COLEC12, COMT, COPA, COPB2, COX11, COX4I1, COX5A, COX5B, COX6B1, COX7A2, COX7C, COXFA4, CPD, CPM, CPNE1, CPNE3, CPSF2, CPSF6, CPSF7, CRNN, CS, CSE1L, CSNK2A1, CSNK2A2, CSNK2B, CSPG4, CSPG5, CSTA, CSTF2T, CSTF3, CTNNA1, CTNNB1, CTNND1, CTPS1, CTSD, CXADR, CXCR4, CYB5B, CYB5R3, CYBA, CYC1, CYCS, CYP4X1, CYP51A1, DAD1, DAG1, DAP3, DARS2, DAZAP1, DBN1, DCBLD1, DCBLD2, DCD, DCXR, DDOST, DDX1, DDX17, DDX18, DDX21, DDX24, DDX27, DDX39B, DDX3X, DDX46, DDX47, DDX5, DDX52, DDX54, DDX56, DEK, DES, DHCR7, DHRS1, DHX15, DHX30, DHX9, DKC1, DLAT, DLD, DNAH9, DNAJA1, DNAJA3, DNASE1L1, DOCK7, DPM3, DPP4, DSC1, DSC2, DSC3, DSG1, DSG2, DSP, DYNC2H1, DYNLL1, EBNA1BP2, ECE1, ECHS1, ECI1, EDIL3, EDNRA, EEF1A1, EEF1G, EEF2, EFEMP1, EFNA3, EFNA4, EFNA5, EFNB1, EFNB2, EFNB3, EFR3A, EFTUD2, EGF, EGFL7, EGFR, EIF2S3, EIF4A1, EIF4A3, EIF4G1, EIF5A, EIF6, ELAC2, ELAVL1, EMB, EMC1, EMC2, EMD, ENG, ENO1, ENPP1, ENPP7, EP300, EPB41, EPB41L2, EPB41L3, EPHA2, EPHA3, EPHA4, EPHA5, EPHA7, EPHB2, EPHB3, EPHB4, ERAL1, ERBB2, ERH, ERP44, ESAM, ESYT1, ETFA, EXOSC8, EZR, F11R, F2, F3, F5, FADS1, FADS2, FAM171A1, FAM171A2, FASN, FBL, FBLN1, FBLN2, FGFR1, FH, FHL1, FKBP10, FKBP8, FLG, FLG2, FLNC, FLOT2, FLRT3, FLT4, FLVCR1, FN1, FREM2, FSIP2, FTSJ3, FUBP3, FUS, FXR1, FXYD6, FZD2, FZD3, FZD6, FZD7, GALNT2, GANAB, GAPDH, GAR1, GAS1, GBP6, GCAT, GFM1, GFRA1, GGH, GGT1, GJA1, GLA, GLG1, GLRX5, GLS, GM2A, GNA11, GNA13, GNAI1, GNAI2, GNAI3, GNAQ, GNAS, GNB1, GNB2, GNL3, GNPAT, GOLGA7, GOLIM4, GOLM1, GOLM2, GOT2, GPC1, GPC3, GPC4, GPC6, GPM6B, GPR50, GRHPR, GRPEL1, GRSF1, GRWD1, GSTM3, GTF2I, GTF3C3, GTF3C4, GTPBP4, GXYLT2, GYPC, H1-0, H1-10, H1-2, H1-3, H1-4, H2AC20, H2AX, H2AZ1, H2BC18, H2BC26, HADHA, HADHB, HAPLN3, HBD, HCCS, HDAC1, HDAC2, HEATR1, HES7, HIBCH, HIGD1A, HLA-A, HLA-B, HLA-DRB1, HM13, HMGA1, HMGN2, HMOX2, HNRNPA0, HNRNPA1, HNRNPA2B1, HNRNPA3, HNRNPAB, HNRNPC, HNRNPD, HNRNPF, HNRNPH1, HNRNPH2, HNRNPH3, HNRNPK, HNRNPL, HNRNPM, HNRNPR, HNRNPU, HNRNPUL1, HNRNPUL2, HOXD13, HP1BP3, HRNR, HS6ST2, HSD17B10, HSD17B4, HSDL2, HSP90AB1, HSP90B1, HSPA5, HSPA8, HSPA9, HSPB1, HSPD1, HSPE1, HTR2A, HYAL2, HYOU1, IARS2, IBA57, ICAM2, IDH2, IDH3A, IFNAR1, IFNGR1, IGF1R, IGF2BP1, IGF2R, IGSF3, IGSF8, IL10RB, IL13RA1, IL1RAP, IL6ST, ILF2, ILF3, IMMT, INPP5A, INSR, IPO5, IPO9, IRS4, ISOC2, ITFG1, ITGA1, ITGA2, ITGA3, ITGA4, ITGA5, ITGA6, ITGA7, ITGA8, ITGAV, ITGB1, ITGB5, ITIH2, ITIH3, ITM2B, ITM2C, JAM2, JAM3, JUP, KDELR1, KHDRBS1, KHSRP, KIAA0319L, KIAA1143, KIAA1549, KIF27, KITLG, KLHL7, KLRG2, KPLCE, KPNA2, KPNA4, KPNA6, KPNB1, KPRP, KRT1, KRT10, KRT13, KRT14, KRT16, KRT17, KRT2, KRT4, KRT5, KRT6A, KRT6B, KRT73, KRT77, KRT78, KRT80, KRT9, KTN1, L1CAM, LAMB1, LAMC1, LAMP2, LAP3, LARS1, LARS2, LAS1L, LAYN, LBR, LDHA, LDHB, LDLR, LGALS1, LGALS3, LGR4, LHFPL2, LIN7A, LMAN1, LMAN2, LMF2, LMNA, LMNB1, LNPEP, LONP1, LRFN1, LRFN3, LRIG1, LRP1, LRP6, LRP8, LRPAP1, LRPPRC, LRRC1, LRRC4B, LRRC59, LRRC8A, LRRC8C, LRRC8D, LSAMP, LSG1, LSR, LTBR, LTV1, LUC7L, LUC7L3, LUM, LYAR, LYN, LYPD1, M6PR, MACROH2A1, MARCKS, MARVELD2, MARVELD3, MATR3, MAVS, MCAM, MCCC1, MCCC2, MCFD2, MDC1, MDH2, MDK, MDN1, MEGF9, MERTK, MET, METAP1, MFAP3, MFAP3L, MGST3, MICA, MIF, MKI67, MLEC, MME, MMP15, MOXD1, MPP2, MPZL1, MRC2, MRPL10, MRPL12, MRPL28, MRPL3, MRPS27, MRPS30, MRTO4, MT-ATP6, MT-CO2, MTARC1, MTCH1, MTCH2, MTHFD1L, MXRA7, MXRA8, MYADM, MYBBP1A, MYH10, MYH9, MYL6, MYO1B, MYO1C, NAA15, NAALAD2, NAP1L1, NAT10, NCAM1, NCBP1, NCR3LG1, NCSTN, NDNF, NDUFA9, NDUFB10, NDUFS2, NDUFS7, NDUFV1, NENF, NEO1, NGFR, NHP2, NID1, NID2, NKAP, NKRF, NLGN1, NLGN2, NME1, NOC2L, NOC4L, NOL11, NOL8, NOL9, NOLC1, NOMO2, NONO, NOP16, NOP2, NOP56, NOP58, NOTCH1, NOTCH2, NOTCH3, NPM1, NPR3, NPTN, NRAS, NRCAM, NRP1, NRP2, NSDHL, NT5DC2, NT5E, NTN1, NUCB1, NUCB2, NUCLEOLIN, NUDT21, NUMA1, NUP107, NUP133, NUP155, NUP160, NUP188, NUP205, NUP210, NUP214, NUP62, NUP85, NUP98, NVL, OAT, OBSL1, OCLN, OGFOD3, OGT, OSTC, OXCT1, P4HB, PABPC4, PACC1, PANX1, PARK7, PARP1, PATZ1, PBRM1, PC, PCBP1, PCBP2, PCCA, PCDH10, PCDH17, PCDH7, PCDH9, PCDHGC3, PCMT1, PCNA, PCYOX1, PDCD11, PDCD6IP, PDE12, PDHA1, PDHB, PDIA3, PDIA4, PDIA6, PDK3, PEF1, PELP1, PERP, PES1, PFN1, PGAM5, PGD, PGK1, PGRMC1, PGRMC2, PHB1, PHB2, PHF5A, PHF6, PHGDH, PI4KA, PIGS, PIGU, PIK3C2B, PIP, PKM, PKP2, PLAUR, PLCD3, PLD3, PLEC, PLLP, PLS3, PLXDC2, PLXNA1, PLXNA2, PLXNB2, PMPCA, PMPCB, PNPT1, PODXL, PODXL2, POLR2A, POLR2D, POLRMT, POP1, POR, PPA2, PPIA, PPIB, PPIG, PPP1CA, PPP1R12A, PPP2R1A, PRAF2, PRDX1, PRDX2, PRDX3, PRDX4, PRDX5, PRKAG1, PRKAR2A, PRKCI, PRKCSH, PRKDC, PRNP, PROCR, PRP4K, PRPF19, PRPF38A, PRPF38B, PRPF40A, PRPF6, PRPF8, PRRT4, PRSS1, PRSS37, PRTG, PSAP, PSEN1, PSENEN, PSIP1, PSMC4, PSMD2, PSME2, PTBP1, PTCD3, PTGES3, PTGFRN, PTGIS, PTK7, PTPN1, PTPRD, PTPRF, PTPRG, PTPRJ, PTPRK, PTPRM, PTPRS, PTPRU, PTRH2, PUF60, PVR, PYCR1, QRICH2, RAB10, RAB11B, RAB13, RAB14, RAB1B, RAB2B, RAB35, RAB5C, RAB7A, RAC1, RAD50, RAE1, RALY, RAN, RANBP2, RANGAP1, RAP1B, RARS1, RBBP6, RBBP7, RBM15, RBM25, RBM34, RBM39, RBM4, RBMX, RCC1, RCN1, RDH11, RECK, RELL1, RER1, RFC2, RGMA, RGMB, RHBDF2, RHOA, RHOT1, RHOT2, RIF1, RNF150, RNPS1, ROBO1, ROR1, ROR2, RPF2, RPL10, RPL10A, RPL11, RPL12, RPL13, RPL13A, RPL14, RPL15, RPL18, RPL18A, RPL19, RPL21, RPL22, RPL23, RPL23A, RPL24, RPL26, RPL27, RPL27A, RPL28, RPL29, RPL3, RPL30, RPL31, RPL32, RPL34, RPL35, RPL35A, RPL36, RPL36A, RPL4, RPL5, RPL6, RPL7, RPL7A, RPL7L1, RPL8, RPL9, RPLP0, RPLP1, RPLP2, RPN1, RPN2, RPS10, RPS11, RPS12, RPS13, RPS14, RPS15A, RPS16, RPS18, RPS19, RPS2, RPS20, RPS21, RPS23, RPS24, RPS25, RPS27, RPS27A, RPS28, RPS3, RPS3A, RPS4X, RPS5, RPS6, RPS7, RPS8, RPS9, RPSA, RRP12, RRP1B, RRP9, RSL1D1, RSPRY1, RTN3, RTN4R, RTN4RL2, RUVBL1, RYR2, S100A10, S100A11, S100A16, S100A7, S100A9, SACM1L, SAFB, SAP18, SCAMP2, SCAMP3, SCAMP4, SCARB1, SCARF2, SCD, SCP2, SCRIB, SDC2, SDCBP, SDHA, SDHB, SDK1, SDK2, SDR39U1, SEC61A1, SEC61A2, SEC61B, SEC63, SEMA4B, SEMA4C, SEMA4D, SEMA6A, SEMA6D, SEMG1, SEMG2, SERBP1, SERINC1, SERINC5, SERPINB12, SERPINC1, SERPINH1, SEZ6L2, SF1, SF3A1, SF3A3, SF3B1, SF3B2, SF3B3, SF3B4, SFN, SFPQ, SFT2D2, SFXN1, SHISA2, SHMT2, SIRPA, SKIC8, SKP1, SLC12A2, SLC12A7, SLC16A1, SLC16A10, SLC16A13, SLC16A2, SLC16A3, SLC16A7, SLC19A1, SLC19A2, SLC19A3, SLC1A3, SLC1A4, SLC1A5, SLC20A1, SLC20A2, SLC22A11, SLC22A5, SLC23A2, SLC25A1, SLC25A10, SLC25A11, SLC25A13, SLC25A22, SLC25A3, SLC25A5, SLC25A6, SLC26A2, SLC26A6, SLC29A1, SLC2A1, SLC2A3, SLC30A1, SLC31A1, SLC35F1, SLC35F2, SLC38A1, SLC38A2, SLC38A3, SLC39A10, SLC39A14, SLC39A6, SLC39A7, SLC3A2, SLC43A1, SLC44A1, SLC44A2, SLC46A1, SLC4A2, SLC4A4, SLC4A7, SLC52A2, SLC5A3, SLC5A6, SLC6A15, SLC6A9, SLC7A1, SLC7A11, SLC7A2, SLC7A3, SLC7A5, SLC7A6, SLC9A1, SLC9A6, SLIT2, SLITRK3, SLITRK5, SLK, SMARCA5, SMC1A, SMG1, SMPD2, SMPDL3B, SMU1, SNAP23, SND1, SNRNP200, SNRNP35, SNRNP40, SNRNP70, SNRPA, SNRPA1, SNRPB, SNRPC, SNRPD1, SNRPD2, SNRPD3, SNRPE, SON, SORT1, SPCS1, SPCS2, SPRR3, SPTAN1, SPTBN1, SPTLC1, SREK1, SREK1IP1, SRP68, SRRM1, SRRM2, SRSF1, SRSF11, SRSF2, SRSF3, SRSF4, SRSF5, SRSF6, SRSF7, SRSF9, SSB, SSBP1, SSR1, SSR3, SSRP1, STAG2, STEAP1, STEAP2, STEAP3, STOML2, STT3A, STT3B, STX12, STXBP3, SUB1, SUCLG1, SUGP2, SUPT16H, SURF4, SUSD5, SV2A, SYNCRIP, SYNGR2, SYPL1, TAF15, TARDBP, TBL3, TCOF1, TCP1, TECR, TENM3, TEX10, TFRC, TGFBR1, THBD, THBS1, THOC2, THOC6, THRAP3, TIA1, TIAL1, TIMM44, TIMM50, TIMP3, TJP1, TM2D1, TM2D3, TM9SF2, TM9SF3, TM9SF4, TMED10, TMED4, TMEM109, TMEM132A, TMEM132E, TMEM14C, TMEM167A, TMEM33, TMEM47, TMEM59, TMLHE, TMPO, TMX1, TNFRSF10B, TNFRSF10D, TNFSF4, TNPO1, TOMM20, TOMM40, TOP1, TOP2A, TOP2B, TP53, TPBG, TPM3, TPR, TRA2A, TRA2B, TRAP1, TRIM28, TRIM37, TRIO, TRMT1L, TSLIG3B, TSPAN14, TSPAN15, TSPAN33, TSPAN6, TSPAN9, TSPO, TTC3, TTC38, TTYH3, TUBA1A, TUBA4A, TUBB, TUFM, TXN, TXNDC12, TXNDC5, U2AF2, U2SURP, UBA1, UBA6, UBE2I, UBTF, ULBP1, ULBP2, ULBP3, UNC5B, UNC5C, UQCR10, UQCRC1, UQCRC2, UQCRFS1, URB1, URB2, USP14, USP39, UTP20, VAPA, VASN, VCAN, VCL, VCP, VDAC1, VDAC2, VDAC3, VIM, VKORC1, VMP1, VTN, WDR12, WDR3, WDR36, WDR43, WDR6, WDR75, WLS, WNT5A, XPO1, XPO5, XPR1, XRCC1, XRCC5, XRCC6, XRN2, YES1, YWHAE, YWHAZ, ZBED11, ZC3HAV1L, ZCCHC17, ZDHHC18, ZDHHC20, ZDHHC5, ZFR, ZMPSTE24, ZMYM3, ZNF326, ZNF57, ZNF605

Column: pnas.2009206117.sd01.xlsx-Overlap_Localization_122-GN; pnas.2009206117.sd01.xlsx-EXO_R1_R2_588-Unnamed_33
Genes (118): ACTB, ADAM10, ADAR, ANTXR1, APLP2, ATP1A1, ATP1B1, ATP1B3, ATP2B1, ATP6V0A1, BCAM, BSG, BTN2A1, CADM1, CD151, CD276, CD44, CD47, CD55, CD81, CD9, CDC50A, CDH2, CNNM3, CNNM4, CNTN1, CXADR, DAG1, DSC3, DSG2, ECE1, EEF1A1, EFNB1, ELAVL1, EMB, ENPP1, EPHA7, ERH, F11R, F5, FUBP3, GNAI3, GNB1, GNB2, GPC3, GPC4, HNRNPA0, HNRNPF, HNRNPH1, HNRNPH2, HNRNPH3, HNRNPL, HNRNPM, HSPA8, IGF1R, IGSF8, IRS4, ITGA2, ITGA5, ITGAV, ITGB1, JAM3, KHSRP, KLRG2, LGALS3, MCAM, MDH2, MMP15, MOXD1, MPZL1, MYADM, NCSTN, NKRF, NPTN, OCLN, P4HB, PCBP1, PCDH7, PDIA3, PLXNB2, PODXL, PRDX3, PRNP, PROCR, PTGFRN, PTK7, PTPRG, PVR, RAB13, RPL12, RPL23, RPL30, RPS11, RPS12, RPS27A, SCAMP4, SCARB1, SHISA2, SLC16A1, SLC29A1, SLC38A2, SLC39A10, SLC39A14, SLC3A2, SLC5A6, SLC7A1, SLC7A5, SLIT2, SMPDL3B, SUSD5, TARDBP, TFRC, TNFRSF10B, TPBG, TSPAN6, ULBP2, ULBP3, VDAC2
